Gene lists read by software from the paper's tables and supplementary files (Rummagene). Names were converted to human gene symbols, whatever the organism studied; row order is not kept.

Genes (11): ACKR4, CCR1, CCR10, CCR2, CCR3, CCR4, CCR5, CCR6, CCR7, CCR8, CCR9
Column: 10198_2024_1744_MOESM5_ESM.xlsx-inputs-TDABC_incorporation; 10198_2024_1744_MOESM5_ESM.xlsx-inputs-code

Paper: PMC12310792
